Paper: PMC12565499
Gene lists read by software from the paper's tables and supplementary files (Rummagene). Names were converted to human gene symbols, whatever the organism studied; row order is not kept.

Column: marinedrugs-23-00386.nxml-Table_1-Gene_Name
Genes (23): ABCG2, CD24, CD44, COL1A1, COL4A1, CXCR4, CYP1A1, CYP1A2, CYP3A4, GAPDH, HGF, HNF4A, IGF1, IGF1R, IGF2, IGF2R, KLF4, LAMC1, MET, MMP2, MMP9, PROM1, VEGFA
